Paper: PMC10158895
Source: Rummagene, which extracts columns of genes from supplementary tables. Genes are given as human symbols even where the study used another organism, and not in the table's order.

Column: medi-102-e33569-s005.xlsx-Table_S5-Table_S5_By_differential_expression_analysis_between_LGG_and_GBM_the_differentially_expressed_genes_correlated_with_glycosylation_were_screened_out
Genes (166): SDF2L1 ST8SIA6 MGAT4C ENTPD5 NUDT14 GALNTL6 GORASP1 GALNT3 GALNT4 TMTC2 GALNT14 STT3A ALG6 MUC19 DPM2 MAGT1 GALNT16 OSTC B3GALT5 DPM1 DPM3 MGAT5 B3GNT5 GXYLT1 VEGFB GALNT8 RPN2 MUC4 MGAT4A GCNT1 PLOD3 ALG1 SLC51B SLC35C1 CHP1 C1GALT1 MGAT4B EOGT FKRP KRTCAP2 ST6GAL1 OGT POGLUT1 ALG13 TMTC4 B3GALNT2 ASGR1 DHDDS MUC13 B3GALNT1 GAL3ST1 POFUT1 GCNT4 MGAT2 ASGR2 GALNT10 LFNG ALG10B STT3B GALNT1 ST6GALNAC4 ST3GAL2 TET1 LMAN1 UGGT1 TET2 GALNT15 VCP ST3GAL3 B3GALT1 XXYLT1 MUC6 DAD1 IL15 ACER2 POFUT2 TET3 MGAT3 PMM1 ST6GALNAC2 GXYLT2 GOLGA2 POMGNT1 DOLPP1 TRAK1 SRD5A3 UBE2J1 SLC35H1 ABCA2 GALNT7 SYVN1 MUC12 B3GNT9 GALNT2 B3GALT6 GFPT1 MGAT5B B4GALT7 TMTC1 ALG3 C1GALT1C1 B3GNT6 TMEM258 TUSC3 POMGNT2 PMM2 MGAT1 B4GALT5 ST3GAL1 FKTN DPAGT1 DERL3 RPN1 RFNG MOGS UBE2G2 FUT8 B3GNT7 B3GNT8 ALG14 ALG5 NUS1 DDOST ALG8 TMEM59 OST4 POMT2 CHST4 ALG11 MCFD2 B3GNT4 GALNT12 GALNT6 B3GNT2 GFPT2 B3GALT4 PGM3 POMK TMTC3 ARFGEF1 MUC1 MPDU1 TMEM165 MUC5B MT3 GALNT13 MVD GALNT18 B4GALT1 TRAK2 B3GALT2 SDF2 ST3GAL4 ALG10 MUC20 POMT1 DOLK MAN1C1 ALG2 UGGT2 GALNT11 RAMP1 ALG12 GALNT9 MFNG GALNT5

Column: medi-102-e33569-s006.xlsx-Sheet1-Table_S6_188_glycosylation-related_genes_were_screened_out_in_the_GSEA_database
Genes (27): TMTC3 MGAT4A DDOST ST3GAL4 GALNT5 LARGE2 POMGNT2 B3GNT5 MUC5AC PGM3 B4GALT1 TMTC2 ABCA2 ALG9 VEGFB GAL3ST1 TET1 MGAT2 MT3 ALG6 DPAGT1 FKRP ST3GAL2 GFPT2 GCNT1 GALNT8 GALNT1

Column: medi-102-e33569-s006.xlsx-Sheet1-Unnamed_1
Genes (27): SLC51B MUC16 ALG10 POMT1 RFNG MGAT1 B4GAT1 B3GALNT1 ALG3 C1GALT1C1 GALNT18 FKTN GALNT12 MGAT5B IL15 KRTCAP2 B3GNT9 FUT8 B4GALT7 MUC17 SDF2 MAGT1 B4GALT5 DPM1 B3GNT4 GALNT11 GALNT14

Column: medi-102-e33569-s006.xlsx-Sheet1-Unnamed_2
Genes (27): ALG13 ST6GAL1 GALNT15 TUSC3 ST3GAL1 ST6GALNAC4 GALNT9 MUC2 DOLK CRPPA GXYLT2 STT3A XXYLT1 TET3 GALNT13 POMT2 MVD OSTC MUC19 B3GNT2 ASGR1 EOGT UBE2J1 RPN1 ARFGEF1 OGA TRAK1

Column: medi-102-e33569-s006.xlsx-Sheet1-Unnamed_3
Genes (27): MUC6 DOLPP1 ALG5 RAMP1 CHST4 RXYLT1 MUC3A CHP1 SDF2L1 GALNT10 NUDT14 SLC35C1 MGAT4B B3GALT9 TRAK2 GORASP1 VCP PMM2 SRD5A3 POFUT1 TMEM59 MUC1 ALG10B MGAT5 SLC35H1 MUC13 TMTC4

Column: medi-102-e33569-s006.xlsx-Sheet1-Unnamed_4
Genes (27): TET2 POGLUT1 MUCL1 B4GALNT2 C1GALT1 B3GALNT2 ENTPD5 B3GLCT A4GNT LMAN1 MAN1C1 MPDU1 ASGR2 GALNTL6 B3GALT4 B3GNT8 STT3B PMM1 GALNT4 UGGT1 MUC12 ALG1 B3GALT1 GALNT6 POGLUT2 B3GALT5 ST6GALNAC2

Column: medi-102-e33569-s006.xlsx-Sheet1-Unnamed_5
Genes (27): B3GNT7 DPM3 B3GNT6 POGLUT3 SYVN1 UBE2G2 ACER2 GCNT4 ALG12 ST3GAL3 MOGS MUC4 ST8SIA6 ALG2 LARGE1 OST4 POMGNT1 DPM2 MGAT4C RPN2 GALNT2 TMEM165 DHDDS POMK B3GALT2 ALG14 ALG11

Column: medi-102-e33569-s006.xlsx-Sheet1-Unnamed_6
Genes (26): GALNT7 MCFD2 ALG8 GCNT3 DERL3 MFNG NUS1 PLOD3 MGAT3 B3GALT6 MUC5B GFPT1 DAD1 MUC20 OGT TMEM258 B3GNT3 GALNT3 POFUT2 UGGT2 TMTC1 GALNT16 LFNG C1GALT1C1L GOLGA2 GXYLT1

Column: medi-102-e33569-s003.xlsx-Table_S3-Table_S3_By_univariate_cox_ergression_focused_on_selected_glycosylation-related_lnRNAs_involved_in_survival_data_in_CGGA
Genes (217): RAD51 TIPARP TUNAR ZSCAN16 USP3 NBR1 CFLAR DNAJC9 DCAF5 OIP5 DEAF1 DDX11 LHFPL3 TRAPPC12 COX10 HMGN3 OTULIN TMEM51 MKNK1 DGCR8 LBR SEMA3B NEBL IGFBP7 CIRBP TM4SF18 TNK2 ZBTB11 AP4B1 FLNB TP53RK MYLK MBNL1 LRP4 FRY MID1IP1 CATSPERZ NNT SMCO4 SAP30L GNG12 INTS6 THRB LAMTOR5 MTUS2 RFPL2 MAPKAPK5 CERS6 WDFY3 JPH4 GRM5 PXN ZFAND6 MAL2 BACH1 BHLHE40 MORF4L2 RNF157 GABPB1 KCNJ2 ASB16 ZMIZ1 PRC1 HCFC1 SMC5 YTHDF3 CALM3 DGUOK WWTR1 CADM2 UGDH CHL1 SMARCA5 PC PCOLCE ACTA2 KIF9 CELF2 KCNIP2 TMPO NOP14 HDAC11 NPRL3 DENND5B KBTBD11 GLIS3 SYNE1 SNAP25 ENTPD3 EXTL3 HHATL AGAP1 PHEX IRAG1 MIS18A ARHGAP31 MIA3 RGMB KDM4A SLX1A EPB41L4A TMEM98 ADARB2 ACVR2B KCNQ1 TNRC6C PCBP1 TMEM254 PROX1 LEF1 LDLRAD4 CACTIN DNAJC27 GSN STK4 SMIM45 STEAP3 ASMTL ZNF674 ZNF503 C20orf204 TRHDE PAXIP1 UBA6 RASSF8 SLC25A30 IDH1 USP27X YEATS2 THAP7 EPHA1 BCDIN3D VPS9D1 CECR2 LY86 TDRD9 ITGB2 DLGAP1 NTRK3 ADPGK ZNF571 ZNF32 SEC24B RAPGEF4 PARS2 WDR86 LOXL1 GPR158 TRAM2 VIM DCTN1 HAS2 WARS2 MYCBP2 ENTPD1 ENO1 PAXBP1 PRMT5 NCAM1 OSTM1 SPAG5 MAPT LIPE NPHP3 TOB1 PINK1 DHRSX GAS2L3 IGF2 OPCML CBR3 TOLLIP ZSWIM8 PRKAG2 MILR1 KIAA0040 USP46 BOLA3 RAP2C EPN2 SH3BP5 STK24 HHIP FGF13 KCNH1 MTNAP1 HEXA AGBL5 PRKAR2A C1RL FLOT2 IDI1 C17orf100 TAPT1 RPL34 FEN1 HTR5A LPP NALCN SHANK2 FAM222B LENG8 HIF1A INCENP UBL7 SATB2 FAM222A ADAMTSL4 POPDC1 ATP11A ATP6V0E2 ZEB2 ZRANB2 SRGAP3 PAN3 FBXL19 HLA-F
